Paper: PMC6023969
Source: Rummagene, which extracts columns of genes from supplementary tables. Genes are given as human symbols even where the study used another organism, and not in the table's order.

Column: fimmu-09-01445.nxml--Gene_symbol
Caption: and uncategorized genes, the functions of protein coding genes BOLA2B, CAMP, DPM3, ELOB, C4ORF48, S**1**  The summary of downregulated DE genes for IL-37b-treated peptidoglycan (PGN) sample versus untreated PGN sampleB/ABOLA2BCAMPDPM3ELOBC4ORF48S100A9TFF3NPIPB15PYCARD
Genes (8): BOLA2B, CAMP, DPM3, ELOB, NPIPB15, PYCARD, S100A9, TFF3
